Paper: PMC8375585
Gene lists read by software from the paper's tables and supplementary files (Rummagene). Names were converted to human gene symbols, whatever the organism studied; row order is not kept.

Column: v1.xml-Table_1-Gene_Gene_family
Genes (6): ATM, BRCA1, BRCA2, PALB2, STK11, TP53

Column: v1.xml-Table_3-Gene
Genes (28): ACVR2A, AKT2, ARID1A, ATM, BRAF, BRCA2, CCNE1, CDK4, CDK6, CDKN2A, ERBB2, FBXW7, FGFR1, GATA6, GNAS, KDM6A, KRAS, MLH1, MYC, NRG1, NTRK1, PIK3CA, RB1, RNF43, ROBO2, SMAD4, STK11, TP53
